Paper: PMC4619218
Gene lists read by software from the paper's tables and supplementary files (Rummagene). Names were converted to human gene symbols, whatever the organism studied; row order is not kept.

Column: 12920_2015_138_MOESM3_ESM.xlsx-Supplemental_Dataset_1-Unnamed_0
Genes (113): LRATD1, PTPN13, HIGD1A, CEP170, SAMD4A, RICTOR, NFKB1, SLC12A6, EPB41, MYO6, R3HDM1, ST7, USO1, ZFR, ZNF468, PHLDB2, RANGRF, EPB41L2, WDR49, ARHGEF11, PAXBP1, DDX6, AMOT, CD44, BAG6, KLC1, DNAJC19, AKAP13, EPS8L1, PSMD11, MRPL52, SH3D19, MVP, RNF38, SYTL1, SRSF5, BAZ2B, MTFR1L, LCE3E, MAN2A2, PTK2, TLE5, MAST4, AFDN, SGK1, PRPF3, ANXA2, RBBP8, PHC3, ZNF430, HRAS, NIPBL, U2AF1, HNRNPD, SELENBP1, TNFSF10, WBP1, MAGI1, DCAF11, RIPK2, SYNRG, DNAJC5, WNK1, RB1CC1, CCNYL1, DTX2, MBNL1, CAV1, ARID1B, IDH3B, ZFAND6, ITGA6, KCNJ15, SRSF2, ZMYND11, KIAA1217, FMR1, GLT8D1, PER3, CEP63, AZI2, PARD3, MARK3, NDUFS5, NFIB, UACA, SPRR3, VCF2, RXRB, PPP2R5C, ARHGAP12, HNRNPC, NIN, TMEM263, ACACA, TTLL11, ATXN2, MRPL42, ZNF607, FLG, PLEKHA6, NXF1, MIS12, DMKN, RIOX2, CSNK1G3, FUT6, UPF3A, ARID5B, BRD8, NHSL1, NEBL, KMT2C
